Paper: PMC3926850
Gene lists read by software from the paper's tables and supplementary files (Rummagene). Names were converted to human gene symbols, whatever the organism studied; row order is not kept.

Column: oncotarget-04-2577.nxml--Unnamed_1
Caption: Kaplan-Meier plots for all genes that exhibited significant predictive power are summarized in Table **1**  List of AOS response genes highly expressed in cancers which correlate with outcome in breast or lung cancerThe cancer AOS response signature was analyzed using bioprofiling.de GENE_SRV to identify cancers in which these genes have significant predictive power. Only genes that were found to correlate with survival are shown. Gene name, ENTREZ ID, microarray probeset ID and p value are provided. Kaplan-Meier plots for all the indicated genes are displayed in Figure S1-S3GeneBTG3CASP3CDC2ECT2EGLN1FOXM1G6PD*GAPDHHMOX1*LONP1NUDT1PRDX4*PSMB5SELSSERPINE1SRXN1*TXNRD1*PON2SIRT1NCBI IDCOL1A1GCLC*GSS*NQO1*RNF7STK24TXN*NFKB1
Genes (26): BTG3, CASP3, COL1A1, ECT2, EGLN1, FOXM1, G6PD, GAPDH, GCLC, GSS, HMOX1, LONP1, NFKB1, NQO1, NUDT1, PON2, PRDX4, PSMB5, RNF7, SELENOS, SERPINE1, SIRT1, SRXN1, STK24, TXN, TXNRD1

Column: oncotarget-04-2577-s002.xlsx-Table_S1-Table_S1
Caption: the 285 genes cluster into 6 clusters (hereafter referred to as “groups”) (Figure 1; **Table S1**)
Genes (63): AGAP3, APOD, CA3, CHRNA4, CLN8, CLU, CRYAB, CRYGD, CST3, DBH, EPX, ERBB4, ERCC2, ERCC6, FANCC, GAB1, GNAO1, GPX5, GRK2, HBB, HDAC6, HNF1A, IPCEF1, MAP2K1, MARK2, MB, MPO, MT3, MYH7, NEIL1, NOS2, NOX5, NPTXR, PEBP1, PLCG1, PLD2, PPARGC1B, PPP2CB, PREX1, PRKCA, PRNP, PRODH, PTGS1, PTK2B, PTPRN, PXDNL, RGS14, RHOB, SCARA3, SIRT2, SLC11A2, SLC23A2, SLC8A1, SNCA, STK25, TACR1, TMEM161A, TRPA1, TRPM2, TTN, TXNRD2, UCN, UCP3

Column: oncotarget-04-2577-s002.xlsx-Table_S1-Table_S1_1
Caption: the 285 genes cluster into 6 clusters (hereafter referred to as “groups”) (Figure 1; **Table S1**)
Genes (28): ADIPOQ, ALOX12, BMP7, BTG1, CAMK2G, CD36, CYP11A1, DHRS2, DUOX1, DUSP1, EPAS1, FBLN5, FOS, FOXO1, HSPA1A, HSPA1B, HYAL2, JUN, KLF2, KRT1, LPO, MAP3K5, MTF1, PLA2R1, SDC1, SOD3, TPO, TXNIP

Column: oncotarget-04-2577-s002.xlsx-Table_S1-Unnamed_4
Caption: the 285 genes cluster into 6 clusters (hereafter referred to as “groups”) (Figure 1; **Table S1**)
Genes (30): AOX1, APOE, ARG1, ARNT, ATOX1, ATRN, CAT, CCS, CRYAA, CYP2E1, DHCR24, EPHX2, ETFDH, FXN, GATM, GSTZ1, HAO1, HMOX2, HP, HYAL1, LIAS, MBL2, NAPRT, PPARGC1A, SELENOP, SGK2, SOD1, TAT, TXN2, VNN1

Column: oncotarget-04-2577-s002.xlsx-Table_S1-Unnamed_6
Caption: the 285 genes cluster into 6 clusters (hereafter referred to as “groups”) (Figure 1; **Table S1**)
Genes (10): APP, AQP1, BNIP3, GPX3, LRRK2, MSRA, OXR1, PAX2, PKD2, PLEKHA1

Column: oncotarget-04-2577-s002.xlsx-Table_S1-Unnamed_8
Caption: the 285 genes cluster into 6 clusters (hereafter referred to as “groups”) (Figure 1; **Table S1**)
Genes (34): ADNP2, ALS2, ANGPTL7, ATP7A, BCL2, CDK2, COQ7, CYGB, EP300, ERCC1, ERCC3, ETS1, ETV5, FER, GJA3, GPX7, GSTP1, MAPK7, MPV17, NDUFA6, NDUFB4, NDUFS8, NOX4, OGG1, OXSR1, PML, PRKD1, PSIP1, SIN3A, TP53, UACA, VRK2, WRN, XPA

Column: oncotarget-04-2577-s002.xlsx-Table_S1-Unnamed_10
Caption: the 285 genes cluster into 6 clusters (hereafter referred to as “groups”) (Figure 1; **Table S1**)
Genes (115): ABCC1, ADA, ADAM9, AKR1C3, ALDH3B1, ANXA1, APTX, B2M, BTG3, CASP3, CASP6, CCL19, CCL5, CCR7, CD38, COL1A1, CYBB, DDIT3, DIABLO, DPEP1, DUOX2, ECT2, EGLN1, ERCC8, F3, FABP1, FOSL1, FOXM1, FTH1, G6PD, GAPDH, GCLC, GCLM, GLRX2, GPX2, GPX4, GSR, GSS, GTF2I, HIF1A, HMOX1, HPRT1, IDH1, IL18, IL18BP, IL1A, IL1B, IL1R1, IL6, JAK2, LCK, LCN2, LONP1, MGST1, MGST3, MICB, NCF2, NDUFA12, NDUFS2, NET1, NFE2L2, NFKB1, NQO1, NUDT1, OLR1, PARK7, PDLIM1, PLA2G4A, PLK3, PNKP, PNPT1, PON2, PPIF, PPP1R15B, PRDX1, PRDX2, PRDX3, PRDX4, PRDX5, PRDX6, PRKAA1, PSEN1, PSMB5, PTGS2, PTPRK, PXDN, PXN, PYCR1, RELA, RNF7, ROMO1, RRM2B, SELENOK, SELENOS, SERPINE1, SFTPB, SFTPC, SFTPD, SHC1, SIRT1, SLC7A11, SOD2, SQSTM1, SRXN1, STK24, STX3, TLR4, TP53I3, TPM1, TPM4, TRAP1, TXN, TXNRD1, UCP2, ZNF622
